Paper: PMC8144624 (part 1 of 3)
Gene lists read by software from the paper's tables and supplementary files (Rummagene). Names were converted to human gene symbols, whatever the organism studied; row order is not kept.

Column: 41598_2021_90212_MOESM1_ESM.xlsx-3_hrs_ps_poly_IC-Duck_gene_name
Caption: 94 for the S. aureus challenge, however, this differed between the time-points (Supplementary Datasets **S1**)  Supplementary Data 1
Genes (751): GABPB2 P2RY6 SAMHD1 SELE PATL2 WLS CCDC167 FNDC3A CDCA4 SLC31A1 LYST IPO7 CH25H CSF1R INPP5B DMD TMEM131L RSAD2 SLC26A2 HSF2 MXI1 MPEG1 RAB1A ZW10 JCHAIN DNAJC24 NPRL3 RGS9 TAPT1 ODAD4 DPY19L3 PGS1 ROCK2 ZMYND8 DMXL2 B2M GDA ACAP3 SIN3A GPR132 ERN1 EPN2 CAB39L SURF4 OGFR SH2D1A RIOK3 SLC22A5 SLC25A26 TGM4 MRGBP CD82 SIK2 MTR UQCC1 DAPK1 CLDN12 HMGXB4 STOML1 HTR7 SPATS2 TRIP13 PUS10 USP6NL RANBP10 IRF1 ST7L SRI AHCY CTSC ITGA6 PTBP3 ZFYVE16 BIVM CD74 CTSB SPATS2L ITK MCUB SORL1 FAN1 TMOD1 PSEN1 HK1 WASF3 PCYT1A PXK KCNK5 ACOX3 RPA1 STX17 AFF4 TMCC3 OSMR NLK ACKR4 GALNT11 FAIM AGPAT3 WWP1 LRRFIP2 PPP6R3 CPT1A SAT1 TEC COL9A3 COIL MGAT4A PARP12 ZNF143 CD40LG ALDH1A2 SCN8A OSGIN2 ABCA2 NUDT9 LIPA TAF15 TRA2B CDCA7L SLC9A9 KIAA0232 IKZF1 STX11 CDK17 RAB32 AP1S3 THOC2 ZFHX3 UEVLD CNP URB1 NLRC5 ASB9 ENDOV TRAT1 PPP1R9A PIK3C2B ATP6V0D1 DNAJA4 PFKP SHQ1 GART ZNF598 CMTR1 TMEM17 PLCB4 UBASH3A PTGER4 B3GLCT IKZF3 NKIRAS2 SPPL2A PIGP RFTN2 CCDC14 GPBP1L1 CD47 CECR2 CCT5 DUT HIF1AN MANBA ITPR3 ETS1 DRAM2 NT5E ARHGEF3 LITAF POLR1C ILF3 ACBD3 NCALD DDA1 PIP5K1B RAPGEF2 RNF19B SLC4A3 ST3GAL5 MPHOSPH9 ADAR IL20RA SLC7A6 UBE2Q1 CAPZA1 GPR171 PPP1R13B HELZ2 MAP3K5 ZBTB16 WDR24 UBA2 ADAP2 CD164 ANXA2 TRIM25 NRAP GNAL DCUN1D4 PITPNM2 ENDOD1 NCAPH HEBP2 PRR5 KDM4A STXBP5 NPM1 IPMK FN1 RP9 OPTN ANKRD44 CCDC88A GDAP2 GNS RORA CCR7 MAPK11 ZNF451 DNAJC13 SLA SNX14 EXOC4 GCH1 PAICS CYP4V2 IFI35 CD28 GPR183 MAPK12 SLC4A8 ACACB ARAP2 EHD3 VAT1 GOLM2 IRAK2 NFYA IRF7 TAPBPL DTL SETX NET1 WBP1L TMEM129 GNB1 LMLN B3GNT7 TRIM24 ABI3 TM2D3 VPS26C RUFY3 NFATC1 UTP6 VPS50 SLBP SDC4 ST6GAL1 SESN1 TRDMT1 FAM3C ZNF207 PGGHG TTC3 TXNDC5 IL1R2 RNF213 CDK14 HYOU1 GLRX SLC4A7 RIC1 PTPN7 DOK5 KGD4 MACO1 CTDSPL STRBP DACH2 PAK2 STK38L PLD4 ETV6 STK3 CD3E RASSF8 CPM VPS37D SESTD1 BLK APAF1 DHCR24 GEMIN2 RUBCN RBM43 DTNA REPS2 TRAF1 SPINT1 MCM6 NUDT21 SLC6A4 ALDH4A1 OTUD4 LPAR6 MTA1 ECE1 GAB1 PDE8A ESRP1 KTN1 RFTN1 BET1L KCTD20 ATXN7 LMNB1 PIKFYVE EMC1 GREM1 HNRNPR TRAF3 SMYD5 SERTAD2 ARL6IP5 TOP1 DSCC1 DNAJC15 SYNGR3 CCDC88C HIVEP2 EIF2D BCO2 CACNA1E MKS1 FNDC11 RAB21 ABI1 CHST10 IMPACT ZFYVE21 EVL TMEM183A BCL11B CHRNB2 THYN1 RFC5 TFPI NLRC3 FAM241A GPR55 TXN2 TSC1 FBXO21 RRM2B FARS2 TLR3 NMI SGMS1 PIK3C2A PARP9 MRPL40 KBTBD2 IL7R TDRD7 SLF2 SOCS1 RIC8A LRRC70 AHSA1 ETV7 ACTL6A CHAF1A RASAL2 KLHDC1 LRP3 PACSIN2 MBOAT1 UGCG NASP CSNK1G1 MGST2 PLA2R1 AP2A2 MMAA INF2 GRAMD1B B4GALNT4 OTULINL NFKB1 STAT3 ADNP SCARB1 ATIC PCNX4 DNAAF10 MMADHC ST3GAL4 HENMT1 TXK PHTF2 ETNK1 IL2RG PLCG1 UQCC5 IFIH1 RNF19A ZAP70 CIB1 PROZ DUSP6 DAZAP1 EZR ESYT2 C3AR1 NSMAF NOP14 DCAF5 CNOT9 KAT2A TSC22D3 ABCB7 CAMKK2 RNGTT NUDT13 ARL14EP ARHGAP6 ZBTB1 VIRMA INHBB MCMBP DOLK CD226 CENPU NUB1 SLC25A16 SNX3 LIPG UGT8 EMP1 TIFA ANKRD17 NEDD4 DYRK1A OMA1 TM9SF3 PHF20L1 DGLUCY ANKH CLPX EPSTI1 TPMT DOCK2 ABCC3 CTSH ANKRD13A DGKZ MOSPD1 WRN EPB41 CHMP4B CIZ1 TBL2 PSMG2 CNOT6 STYK1 CDKN1A CHST12 EFR3B BMF RNF144A NKTR DDB1 DNAJC7 NRK CEP70 SUMO1 TCF7 TSPAN18 IRF2 SKAP1 STRN MCM5 MR1 SDAD1 TFEC DCSTAMP CTLA4 ITGA4 ANGPT1 RUNX1 GCG MIF RAB5C FGD4 ZC3H7B FMR1 GDI2 TSGA10 GMEB2 TLR7 CGAS LIMK2 PDIK1L NOA1 DUSP10 ARHGEF7 PIK3IP1 TOR1AIP1 TFRC SLC25A24 RGS1 TSPAN32 NPC1 JMJD6 NOXRED1 DNASE2B LGALS1 RUNDC1 MAPKAPK3 HMG20A GLB1L F10 MRPL47 CCNE2 STK4 ABRACL RBM25 AKR1A1 NT5C3B TBC1D5 PARK7 F13A1 RHOT1 BCL2L15 CBLB ARID1B TPM3 TADA1 DNAJB9 STXBP3 GOLIM4 HOMER3 PMP22 CD247 IQSEC1 CMTR2 ADGRG6 RPL27 SLC9A8 NAMPT ZCCHC2 ABCG1 C17orf75 NKAPD1 NCOA7 CHKA PTP4A1 KCNRG TPRG1L RSPRY1 ADAM19 SLC38A2 ATF7IP EAF1 SLC16A1 PECAM1 ATP7B PAXIP1 ASPA NFKBIZ ACOT7 LGALS3 NOD1 CRLS1 CPNE2 NAB1 UTP20 ACLY PGD SMURF2 SLC25A30 CNOT10 ACP2 TET2 TDRD6 MTO1 PLS3 NEK4 NATD1 DST NDST4 TECPR1 CKB GPX4 PSEN2 SPATA2 YTHDC2 FAP RBMS1 LHFPL2 LRRC8C GABRA1 CCDC28A SLC6A13 SLC30A10 DRAM1 PAK1 TRIM13 RNF103 CCDC85C LDHB TMEM140 CMTM7 GRAP2 IQGAP2 PELI1 MOV10 TNFSF8 SLC25A37 AZIN2 GPR15 BAZ1A DHX58 N4BP2L1 MYC CMTM6 CISD2 HEATR5B RUFY1 SLC16A6 TIAM2 PRKCA TUT4 ADH5 GPR34 ING2 ZC3HAV1 IMPDH2 ELMO2 OR51E2 AK6 CAPN2 SNCG ATP6AP2 RARS1 CCR6 PAQR8 PGGT1B E2F3 FAM124B C1QB ERAP1 CCDC125 RAP1A CFAP36 ARL5A SMOX CCKAR MAP3K14 BRD9 CCR4 CUL1 MALT1 DOCK10 DENND1A CD274 CDC45 VPS35L TTPAL SOCS3 MITD1 RNF114 LBH RMDN3 SACS ANKRD16 ANK1 SLC9A7 GSTK1 LRRC42 TLK2 CSE1L TOR1B SYTL3 SNX10 MAP3K8 UHMK1 PEPD PYGB SLC35D1 FBXO31 PNPLA2 CXCR6 DCAF1 MLLT6 FANCB DNAH17 SCNN1G CHPT1 TMEM50B SCPEP1 RBM24 PDXDC1 RIF1 HERC3 CRLF3 LRP1 LDLRAD4 ASAP3 BLVRA UBE4B MCL1 ZEB2 CCDC66 UPF2 PSMD13 CX3CR1 RASGRP1 ATP6V0A1 CST7 THEMIS2 RHOF ESAM PHF11 UBE2D3 PDK4 PPIE CASP7 LY86 DDX27 ALOX5 LNPEP HLCS AKAP10 YTHDC1 MAGT1 HTRA1 FKBP5 CARD11 KLF6 SBNO2 SERINC3 MAPK8IP3 SLC22A3 HPF1 NAF1 CABLES2 IDE DCAF17 MRC2

Column: 41598_2021_90212_MOESM1_ESM.xlsx-3_hrs_ps_poly_IC-merged_Gene_ID
Caption: 94 for the S. aureus challenge, however, this differed between the time-points (Supplementary Datasets **S1**)  Supplementary Data 1
Genes (829): TPRN STK3 ACP2 RUFY1 FBXO31 MITD1 INPP5B LRRFIP2 DENND2D ABI3 PACSIN2 PNPLA2 PTGER4 CCR7 SORL1 STX11 ARL5A AHSA1 CCDC14 RFC5 TRA2B RAB1A SRI DENND1A IQGAP2 CASP7 ABCC3 APAF1 RNF213 PSMD13 FAM3C GMEB2 UBE4B FAN1 GEMIN2 MAPK12 TBC1D5 STYK1 DNAAF10 SLC4A3 CRLF3 LHFPL2 PLAC8 ADAP2 TIAM2 WDFY4 WBP1L SAMHD1 VPS26C SMOX SBNO2 IFI35 TPM2 HERC3 ACACB SNX14 ANKRD17 PFKP BLVRA SERINC3 DAZAP1 IQSEC1 CD3E RASSF8 HK2 SESTD1 ANKRD44 NEDD4 KLF6 PAICS RMDN3 STMN1 GAB1 POLR1C CDK17 NEK4 CYP4V2 RUBCN RGS1 ZBTB16 STXBP5 IPMK SNX10 PSEN1 EIF2D CPED1 PLCG1 DCUN1D4 ABCA2 BMF LPAR6 TCF7 SLC16A6 MALT1 AK6 RNF38 SPATA2 SH2D1A RIC1 STOML2 MRPL47 C1QB RPAIN DDI2 PARP14 CECR2 RSAD2 SKAP1 AGPAT3 FBH1 ST3GAL4 CBLB SNX3 LMNB1 IDE ALOX5 IFNAR2 ADD3 RGS9 FBXO21 ZCCHC2 DNAJA4 ZW10 PIK3C2B TRAF3 IFI6 ENDOD1 TFEC MLLT6 BIVM FNDC3A ECE1 NPC1 COL9A3 RPRD2 ERN1 ZNFX1 MANBA TLCD5 PLD4 RARS1 CXCR6 ZMYND8 STOML1 DUT PTBP3 KTN1 ARHGAP6 IFIH1 CMTM6 SAT1 RAB5C CHKA KCTD20 NT5E RHOT1 GPR15 LIPA DOK5 ADAR MRC2 ATF7IP VAT1 EPN2 PEPD NSMAF ARHGEF7 KIAA0232 TM2D3 PPP6R3 TSPAN18 HMG20A ITPR3 SLC9A9 SYNGR3 LMLN ATP6AP2 IRAK2 NRK NT5C3B CAPZA1 P2RY6 IPO7 MOSPD1 GPR183 LITAF PITPNM2 DNAJC15 PHTF2 DACH2 CDCA4 NOXRED1 DTL CCR6 PIP5K1B TAPT1 THOC2 SLC6A13 ING2 CDC45 ETV7 GDA NAMPT EMC1 MR1 ESAM FADD MPHOSPH9 PYGB NLRC3 CLPX HTRA1 P2RY10 TBL2 TOR1AIP2 TEC SHQ1 DOCK10 RASGRP1 NEB HEBP2 CD82 KNOP1 ASPA TUBA8 CSE1L EPSTI1 BCL2L15 CD69 SLC25A30 IKZF1 LIPG CHRNB2 THEMIS2 DTNA CAB39L NAF1 PHF20L1 CKB ACOX3 RUNX1 CAPN2 WASF3 SIRAL2 CPM DNAJB9 ABCG1 UHMK1 KCNK5 IRF2 CCDC66 ODAD4 PGGHG WWP1 SLC7A6 RAPGEF2 ANKRD13A NPRL3 PDIK1L TUT4 BRD9 CLDN12 TMEM150A RASAL2 IRF1 TDRD6 DYRK1A RNGTT TGM4 ADH5 RBM25 ACOT7 MAPK11 IL20RA DRAM1 VPS35L CXCL8 PLA2R1 PCYT1A CDKN1A YTHDC2 FANCB MRPL40 CCR4 TAPBPL MTR EPB41 PXK ARL6IP5 CTSH HPF1 ABRACL AARSD1 DDA1 ACBD3 LDHB IRF7 NET1 SLC12A7 AZIN2 TRAT1 GPX4 OSMR NLK CTSC ZFHX3 TXN2 RORA WLS TNFSF4 HEATR5B CACNA1E CCKAR NUB1 EMP1 ROCK2 CD74 MACO1 SIK2 UEVLD TSPAN32 CPNE2 CHST10 CUL1 BCL11B TMEM129 WRN GDAP2 MCM5 NCAPH FN1 C15orf40 PIK3C2A STAT3 NOP14 GART PDE8A CNP RFTN1 SOCS1 UTP20 ATP7B CCT5 SLC25A24 HYDIN UBASH3A ATP6V0A1 ALDH4A1 ARID1B MCMBP HASPIN CCDC85C FKBP5 TRIM25 NUDT13 HK1 HIVEP2 BTN3A3 KDM4A ERCC4 NUDT21 C3AR1 SLC4A8 MAPKAPK3 DUSP15 HENMT1 CD274 DST NFKBIZ NCALD URB1 SLC22A3 HYOU1 ZFYVE16 GABPB2 GDI2 SAMD9L B4GALNT4 PARP9 NKTR SLC9A8 RAB44 RP9 HLCS STK38L CHMP4B TM9SF3 EZR PHF11 STXBP3 F13A1 CIB1 SOCS3 GOLIM4 DNAH17 LRRC42 RNF144A TSC1 SACS SPPL2A SCPEP1 PLS3 DOCK2 RUNDC1 RANBP10 CCDC28A COIL ST3GAL5 STX17 THYN1 TDRD7 LIMK2 DNASE2B SLBP KBTBD2 ATP6V0D1 CD164 ZNF207 CFAP36 SLC4A7 CD47 ETV6 DOLK ABCB7 PROZ PSEN2 NPM1 ANKRD16 LBH CCDC167 ARAP2 RBM24 DCAF5 NMI BAZ1A C17orf75 DGLUCY NOPCHAP1 GABRA1 TPMT GRAMD1B REPS2 CHPT1 FNDC11 ZBTB1 FARS2 PECAM1 DNAJC13 NOA1 OR51E2 LRRC8C SYTL3 ZEB2 MMADHC RRM2B PYURF CABLES2 PARP12 MOV10 UBE2D3 CMTR2 PAK1 ESYT2 DRAM2 USP6NL GLB1L LGALS1 STRN ARHGEF3 UBA2 PDK4 SRGN TAP2 SPATS2 ATXN7 NCOA7 UGCG NATD1 EXOC4 YTHDC1 HOMER3 ZFYVE21 PTP4A1 GRAP2 SMURF2 OTUD4 TMCC3 OMA1 ZNF143 GCG SURF4 INHBB ASB9 ALDH1A2 MPEG1 ADAM19 LDLRAD4 CTLA4 SGMS1 CHST12 TIFA SLC9A7 UQCC5 EHD3 SLC31A1 BET1L SERTAD2 HTR7 ATP6V1E1 PTPN7 PSMG2 CISD2 SLA2 HNRNPR NAB1 GPR132 CENPU BCO2 GALNT11 TMEM131L PAXIP1 SLC35D1 MAGT1 ADNP SDC4 PUS10 GNB1 AFF4 IL1R2 DCSTAMP NUDT9 CNOT9 GNAL PRR5 MAP3K8 MYC CR1 LRP1 TERB2 PAK2 DPY19L3 UBE2Q1 TFRC ERAP1 CNOT10 NASP PATL2 SCARB1 SLF2 CD247 CLTCL1 TFPI EMB TGM3 SLA SHOC1 PARK7 IKZF3 ADGRG6 OTULINL ARL14EP VIRMA HSF2 SLC38A2 COXFA4 ZC3HAV1 TRAFD1 ILF3 FAIM NANP IMPDH2 CSF1R STK4 CEP70 LGALS3 EAF1 ACLY ANGPT1 PIKFYVE GOLM2 CCDC125 TLR3 FAP ST6GAL1 DUSP6 TXK N4BP2L1 CGAS TRIP13 GPR55 RBM43 SPICE1 MTA1 IL7R MGST2 PDLIM1 TAF15 SLC71A2 TET2 MCM6 TRIM24 SNCG SH3KBP1 NRAP PAQR8 CCDC88C DHX58 RHOF CCL4 KCNRG MMAA SLC22A5 TMEM140 NFATC1 TECPR1 NKAPD1 CIZ1 MBOAT1 CCDC88A SLC25A37 FMR1 STRBP AHCY ITGA4 MIF ENDOV PGS1 MAP3K5 BLK PDXDC1 MKS1 KDM3A KIAA1671 DAPK1 MAP3K14 TRAF1 DGKZ TLK2 CNOT6 EFR3B TMEM183A ELMO2 DHCR24 B2M RPL27 SELE CST7 RUFY3 PIK3IP1 LYST TRIM13 CD40LG CMTR1 RAB32 ATIC B3GLCT CDCA7L CCNE2 RPA1 MCL1 RSPRY1 DCAF1 MTO1 CAMKK2 RAB21 DDX27 PPP1R13B MAP1LC3B RIF1 TPM3 TADA1 CSNK1G1 UGT8 NOD1 UTP6 ITK TAP1 VPS50 SIN3A ETNK1 AP1S3 LRP3 RFTN2 CRLS1 UPF2 PFKFB4 TGM2 RAP1A PGD ANK1 NKIRAS2 LY86 NFYA NLRC5 TOR1B SUMO1 GNS INF2 KAT2A ZNF451 DMXL2 CHAF1A ABI1 SETX HIF1AN ZAP70 F10 KLHDC1 TLR7 PPIE SCNN1G SMYD5 FAM241A IMPACT WDR24 RNF19A DNAJC24 FGD4 SLC30A10 DUSP10 CMTM7 SLC37A2 DCAF17 SPATS2L LNPEP OGFR RNF19B SLC16A1 GPR171 EVL AP2A2 E2F3 TPRG1L AKAP10 TMOD1 CALCOCO2 CDK14 SDAD1 PMP22 CPT1A PCNX4 ASAP3 IL2RG CXCR1 KGD4 PPP1R9A SCN8A TMX3 RNF103 PELI1 PLCB4 CD226 PRKCA SPINT1 ANKH ZNF598 B3GNT7 RIC8A INSIG2 OSGIN2 MGAT4A JMJD6 RBMS1 ACKR4 TXNDC5 TSC22D3 OPTN AKR1A1 TTPAL UQCC1 GPBP1L1 TMEM17 FOXS1 TMEM50B TOP1 CTSB ANXA2 ACAP3 TRDMT1 ACTL6A CH25H PGGT1B MRGBP MXI1 GLRX RNF114 CTDSPL SLC25A26 HMGXB4 DDB1 NFKB1 DNAJC7 ESRP1 CMPK2 PIGP GPR34 SLC6A4 ITGA6 IFITM3 SESN1 ETS1 CARD11 DSCC1 TTC3 DTNBP1 CX3CR1 DMD ALDH3A1 LRRC70 NDST4 GSTK1 TSGA10 GCH1 JCHAIN TNFSF8 VPS37D ZC3H7B MCUB SLC26A2 TOR1AIP1 RIOK3 DTX3L SLC25A16 ST7L GREM1 HELZ2 MAPK8IP3 FAM124B CD28

Column: 41598_2021_90212_MOESM1_ESM.xlsx-6_hrs_ps_poly_IC-Duck_gene_name
Caption: 94 for the S. aureus challenge, however, this differed between the time-points (Supplementary Datasets **S1**)  Supplementary Data 1
Genes (376): RIC8A ANKRD17 FMR1 PPIG NT5DC2 RBM12B MYCBP2 CH25H FANCI SH2D1A SPATS2 SCN8A TRPC3 KDM4A CDKN1A SLC25A30 WBP1L ARL14EP KLHDC1 KAT2A ST7L STRN STX17 DNAH17 SLC26A2 GNS LPP CASP7 MITD1 HELZ P2RY1 FAM78A LUC7L VPS13D NUDT9 CDK17 ZNF143 GPR55 TUBB1 EIF2D DNAJB4 ACSL3 OPTN GPBP1L1 OTUD4 USP44 ADAM23 IFIH1 CNOT9 LYST SUMO1 SUSD6 NASP HELZ2 RNF213 TAPT1 ITGAV ATF7IP LBR TLK2 MYH9 RBM43 SLC22A5 RIF1 CLASP2 UGCG IRF2 LPAR6 TSGA10 CEP70 DDA1 ERN1 RIC1 AFF4 RAB21 TMEM183A OGFR FNDC3A BLTP1 ITPKA SPPL2A PIGP RSU1 KLF6 WIPI1 TMOD1 TGM4 NKAPD1 UPF1 CXCR6 DNAJC13 LRRC8C ACTR2 NOP14 ZC3H7B PARP9 DRD4 CMTR1 RPL32 DHX58 CHRNB2 TDRD7 PDE4B ESRP1 IRAK2 TBL2 IRF7 CD47 TXK YBX1 ENDOV SOCS3 LIAS TFPI TRAF3 NT5C3B ETNK1 FAIM PARP12 ADAR UCHL3 LMO2 CCDC28A LIPA SZRD1 ARL6IP4 EMC1 GNB1 PSMD13 TOR1B RMDN3 CMIP F10 SENP2 SLBP MTO1 NAE1 PIKFYVE SOCS1 RNF144A GPR22 NPM1 DGUOK TIFA ASPA BRD9 WDR43 ENDOD1 HLCS LRRC8B PDE8A BAK1 PTP4A1 CCDC125 ERAP1 EPN2 ECHS1 CCDC18 ACOT7 DYRK1A GCH1 TSPAN32 VAT1 PTGES2 CMTM6 SART3 FAN1 ARPC3 ANKRD16 CHD9 GTPBP4 ABI1 FAM114A2 DISP3 UHMK1 CRLF3 RPA1 DIAPH2 DNAJC15 ATXN7 RHOT1 WDR24 PXK MACF1 MACO1 CD274 SH2D4B PLA2G15 ZDHHC14 GOLM2 STOML1 PGGHG RNF19B SLC38A2 DDX27 CMTR2 HIVEP2 ETV7 RNF19A JADE1 DRAM1 PIK3IP1 ARL6IP5 NRAP TRAT1 GEMIN2 COL9A3 AZIN2 UTRN GRAP2 RIOK3 NKTR PATL2 ODAD4 RP9 NFATC1 BET1L EPSTI1 ITPK1 LDHB UQCC5 TSPAN14 SDC4 STK38 RAP1A STAT3 SLC17A5 SETX TPM3 PI4KA EIF2A MAPK12 PHF11 NBEAL1 GLRX TRIP13 MR1 PGD CCDC167 GLB1L MXI1 MRPL47 TLR3 AP2B1 ZC3HAV1 GABPB2 C1orf174 HEATR5B TRIM25 ST3GAL5 RFTN2 B2M E2F3 PGGT1B MAPK11 DENND1A NUB1 TGM6 CREBRF SLC31A1 CNP RDX RGS1 SLC16A6 B4GALNT4 CCDC82 KCNRG TTC19 LGR6 SCPEP1 APP AKT1 BCO2 RSPRY1 CD247 NPRL3 TMCC3 USP34 SLC25A26 CTSB NFYA GP5 SELE HK1 ELOVL5 SENP7 NOP58 TET2 PTBP3 NATD1 PAK2 CMTM4 DNAAF10 OSMR SMYD5 TRIM24 BCL2L15 SNX10 APAF1 PEX11G DAPK1 ATXN7L1 SLF2 LNPEP PITPNM2 NLRC3 DST COMMD8 SGTA MMAA LEO1 MOCS1 IFI35 ACTG1 TTC3 NCOA7 DNAJC7 TRIM13 NAMPT KYAT3 MAP3K14 GPR183 SLC35D1 IL7R PIAS4 DKC1 CHAF1A ACKR4 CPT1A TMEM140 GP1BB MAP3K8 MOV10 PNPLA2 TUT4 TIMM17A GRB2 UBA2 NMI LY86 RSAD2 ZEB2 NOXRED1 VPS37D DUSP10 SNX3 CD3E ZCCHC2 LMLN PARK7 PIP5K1B ANK3 ETV6 IRF1 CNBP SPATS2L PDXDC1 CACNA1E EPS15 VCL SAMHD1 GOLIM4 RBMS1 RNGTT UBE2D3 KCTD20 ASAP3 DNAJB9 NLRC5 CCR4 RNF103 NDUFB5 IDE ADAP2 LRP3 CENPU

Column: 41598_2021_90212_MOESM1_ESM.xlsx-6_hrs_ps_poly_IC-merged_Gene_ID
Caption: 94 for the S. aureus challenge, however, this differed between the time-points (Supplementary Datasets **S1**)  Supplementary Data 1
Genes (420): DNAJB4 ERCC4 TIFA HEATR5B TUBB1 RICTOR ZNF143 TSPAN14 ASPA ACSL3 AFF4 SENP7 PAK2 APP GCH1 IFNAR2 UCHL3 LNPEP CXCR6 WDR43 PARL TAP1 SLC71A2 ITPK1 SLC37A2 KYAT3 RNF38 ENDOV NPRL3 APAF1 RIOK3 FAN1 ZC3HAV1 DNAJC7 CTSB BAK1 FNDC3A NASP TFPI SLBP SART3 CCDC167 UGCG TMEM140 CNBP IFIH1 ODAD4 PDLIM1 MRPL47 TMCC3 LIG1 RPL32 TERB2 COMMD8 BIRC6 B2M LGR6 ARPC3 SAMD9L PI4KA ADAP2 ZC3H7B SGTA NUB1 MTO1 WIPI1 GABPB2 OGFR ACOT7 TNFSF4 TRIP13 SLC31A1 RSPRY1 CCDC28A ETNK1 CXCL8 CCDC125 HLCS FBH1 MOV10 MAP3K14 RBM12B NANP GP5 TLR3 KAT2A RAB21 WDR24 RIF1 GRB2 NFATC1 LMLN SH2D1A NOXRED1 PIP5K1B EPSTI1 ACKR4 LIAS TRIM25 C1orf174 SH2D4B DNAJB9 IFI6 TTC3 PITPNM2 TPH1 VAT1 RNF213 GOLM2 CPT1A DENND1A E2F3 GLB1L DUSP10 TRAT1 KLHDC1 PARK7 TRPC3 RMDN3 NUDT9 RDX NATD1 DDX27 GP1BB RNF19B YBX1 UQCC5 PLA2G15 SPATS2L RFTN2 CMIP LBR TRIM13 EPS15 BET1L DIAPH2 UBA2 ACTG1 GNS NLRC5 TDRD7 MACF1 SCPEP1 RSU1 MAP3K8 EPN2 ACTR2 FTSJ3 SPPL2A AARSD1 UTRN TLK2 KCTD20 AZIN2 MMAA STRN CCDC18 EIF2D CD69 PGAP2 IFI35 PIAS4 DYRK1A FAIM ETV6 CMTR2 PGGHG CRLF3 CH25H ARL6IP4 SLC22A5 MOCS1 PARP9 NKAPD1 UBE2D3 FADD FAM78A GRAP2 PFKFB4 GPR183 RGS1 TRAFD1 SLC25A26 NRAP PEX11G GPBP1L1 TAP2 RHOT1 TXK TGM4 OTUD4 RBMS1 SLC38A2 SLC17A5 ITGAV NOP14 SHOC1 PGGT1B CD274 DDI2 CEP70 DHX58 RP9 LDHB IDE F10 TMEM183A PTGES2 AKT1 TGM6 MYCBP2 B4GALNT4 MITD1 P2RY1 ATXN7L1 CMTR1 SPATS2 GLRX ETV7 TUBA8 CMTM6 ADAM23 DNAJC13 ELOVL5 PDE4B RAB44 STOML1 GNB1 CDK17 HIVEP2 RBM43 LIPA DNAAF10 MAPK12 CCR4 LUC7L ANKRD17 STX17 PPIG FANCI PDXDC1 CD247 SELE CD47 STK38 GPR55 SETX HELZ SENP2 CLASP2 SDC4 IRF2 NOP58 LMO2 TSGA10 ADAR HYDIN VPS37D USP44 SNX10 FMR1 RNF103 IRF7 BRD9 TBL2 NT5DC2 HELZ2 PGD RIC1 ANK3 ESRP1 DKC1 UHMK1 TSPAN32 CD3E PIKFYVE NCOA7 IL7R WBP1L SUSD6 OPTN FAM114A2 CHAF1A RNF144A CCDC82 DGUOK VCL JADE1 ZEB2 ZCCHC2 TLCD5 TRIM24 NAMPT ZNFX1 MACO1 ST7L EMC1 ARL6IP5 USP34 PIK3IP1 KLF6 GEMIN2 TIMM17A PARP14 ZDHHC14 NKTR ECHS1 SLC16A6 GOLIM4 SOCS1 CHRNB2 ABI1 PIGP MXI1 ARL14EP RNGTT TOR1B CDKN1A DNAH17 LEO1 PXK OSMR ST3GAL5 CHD9 LYST COL9A3 CASP7 PATL2 TPM2 SLC25A30 AP2B1 LPAR6 ATF7IP CACNA1E CNOT9 CALCOCO2 GTPBP4 ASAP3 PDE8A SUMO1 SLF2 NLRC3 DRAM1 DRD4 SCN8A PTBP3 NAE1 LY86 NFYA TRAF3 ATXN7 RPA1 LRRC8B KDM4A IRF1 SAMHD1 CENPU PSMD13 NMI SNX3 RSAD2 MYH9 VPS13D ENDOD1 SOCS3 TET2 RIC8A CMTM4 RNF19A CMPK2 BLTP1 TAPT1 PTP4A1 NPM1 LPP DST DDA1 ERAP1 DISP3 SLC35D1 CNP NDUFB5 TTC19 PLAC8 BCL2L15 GPR22 SZRD1 STAT3 LRRC8C CREBRF DAPK1 PNPLA2 ITPKA UPF1 BCO2 ANKRD16 PHF11 LRP3 PARP12 IRAK2 DTX3L TPM3 MAPK11 SMYD5 TUT4 DUSP15 NBEAL1 RAP1A TMOD1 DNAJC15 ERN1 SLC26A2 NT5C3B KCNRG IFITM3 MR1 HK1 PYURF EIF2A MICAL3

Column: 41598_2021_90212_MOESM1_ESM.xlsx-12_hrs_ps_poly_IC-Duck_gene_name
Caption: 94 for the S. aureus challenge, however, this differed between the time-points (Supplementary Datasets **S1**)  Supplementary Data 1
Genes (109): NLRC5 ENDOV DDA1 HERC4 MOB1A DYNLL1 NOP58 UCHL5 SLC12A8 CMTR1 ATP8B3 CNBP BLMH DUS4L CTR9 NOC3L OGFR KIF3B LSM14B RALGPS1 GPATCH11 SCPEP1 CEP70 IQCB1 VPS35L HSPA2 RTN4 KAT2A TDRD7 BDH1 ETV7 KYAT3 DRD4 RRAGC SDCCAG8 MAPDA CSDE1 MXI1 NPRL3 FARS2 TAPT1 SNX3 SMC5 HSPH1 FKBP4 ENDOD1 ADAR DDX46 BAG5 PIP5K1B NT5DC2 PGGT1B PARP12 ADI1 RTF1 TMEM140 EPSTI1 LIPA IRF7 CHUK ACSM3 MR1 TMEM106A CASP7 NMI PARP9 TBCE MOV10 PBX4 LMLN OSGIN1 DHX58 CLEC16A CCDC82 LPP PATL2 KLHDC1 FNDC3A B2M IFI35 ACOT7 NOXRED1 SLBP CMTR2 HELZ2 RNF213 MORC4 RBM43 NUP35 ZNF704 TRIM25 PPIG DDX27 GPCPD1 B4GALNT4 ZC3HAV1 OTUD4 DISP3 CSE1L SCN8A TAF3 SLC25A26 PKNOX1 SDC4 TTC3 MAFG ZEB1 ARMH1 MBNL1

Column: 41598_2021_90212_MOESM1_ESM.xlsx-12_hrs_ps_poly_IC-merged_Gene_ID
Caption: 94 for the S. aureus challenge, however, this differed between the time-points (Supplementary Datasets **S1**)  Supplementary Data 1
Genes (129): KAT2A DTX3L TMEM140 SCPEP1 KLHDC1 PGAP2 SNX3 IMPG2 NOC3L MAFG LPP CTR9 RNF213 SLC12A8 SLBP CCDC82 RBM43 TUBA8 HSPH1 KDM3A IFI6 CSDE1 ZNFX1 CEP70 TDRD7 PATL2 TERB2 CALCOCO2 PARP12 OTUD4 OGFR RTF1 RTN4 VPS35L DISP3 DDX46 EPSTI1 B2M TTC3 KYAT3 PPIG BDH1 ARMH1 HERC4 IFI35 MOB1A DDA1 OSGIN1 ENDOV CASP7 NOXRED1 DDX27 FARS2 PARP14 BAG5 ENDOD1 NLRC5 NT5DC2 SDCCAG8 NUP35 MORC4 ZNF704 PKNOX1 NOP58 IQCB1 SHOC1 TAPT1 MXI1 LMLN B4GALNT4 ETV7 ACOT7 ERCC4 CLEC16A GPCPD1 CNBP DYNLL1 MAPDA TMEM106A FKBP4 TNFSF4 MBNL1 DUS4L SMC5 IFITM3 HELZ2 ZEB1 CHUK ZC3HAV1 DHX58 IRF7 SDC4 PARL HSPA2 NMI UCHL5 ADI1 KIF3B FNDC3A PIP5K1B PBX4 GPATCH11 NPRL3 SAMD9L RALGPS1 LIPA ACSM3 LSM14B SLC25A26 DRD4 CMTR1 RRAGC PGGT1B CMTR2 RBM27 TRIM25 TAF3 PARP9 SCN8A MR1 CSE1L ADAR FBH1 MOV10 ATP8B3 PLAC8 BLMH HYDIN TBCE

Column: 41598_2021_90212_MOESM3_ESM.xlsx-6_hrs_ps_S_aureus-Duck_gene_name
Caption: we included individuals from both sexes in the differential expression analyses (Supplementary Information Text **S3**)  Supplementary Data 3
Genes (9): SLC5A3 ARMC1 SKA1 STK38L MORC4 ATIC B4GALT1 IL7R EPN2

Column: 41598_2021_90212_MOESM3_ESM.xlsx-6_hrs_ps_S_aureus-merged_Gene_ID
Caption: we included individuals from both sexes in the differential expression analyses (Supplementary Information Text **S3**)  Supplementary Data 3
Genes (10): SLC5A3 TGM3 STK38L ARMC1 B4GALT1 MORC4 ATIC SKA1 IL7R EPN2

Column: 41598_2021_90212_MOESM3_ESM.xlsx-12_hrs_ps_S_aureus-Duck_gene_name
Caption: we included individuals from both sexes in the differential expression analyses (Supplementary Information Text **S3**)  Supplementary Data 3
Genes (73): MLLT6 ENTPD5 CREBL2 MOB1A COA5 CHIC2 MORC4 RPS2 TRA2A UHRF1 PKNOX1 POU2F1 CHD4 BDH1 ARMC1 CHMP7 RPL7A SSR2 TXNRD1 ILRUN HAGH NDUFA5 CIAPIN1 IPO8 KPNA4 FXR1 DESI1 BLCAP DYNC1I2 MKLN1 RRAS2 GINS3 ARSG EPM2A TAB2 ZNF438 PHC1 MED10 MTR AREL1 CYB5A CRAT PLEKHF2 NFKBIA OSGIN1 TMEM11 OSTF1 RAD23B TMEM69 RPS6KA5 ORC3 UBE2B TBC1D7 CEP20 EIF4A2 ATG12 ENO1 LIN7C USP30 WIPI2 MRPL33 DDX47 GIPC2 HINT1 POLR2D ALAD UBE2L3 PDCD6 ARPP19 RAE1 PSMD12 ATF4 MAFG

Column: 41598_2021_90212_MOESM3_ESM.xlsx-12_hrs_ps_S_aureus-merged_Gene_ID
Caption: we included individuals from both sexes in the differential expression analyses (Supplementary Information Text **S3**)  Supplementary Data 3
Genes (81): BLCAP DESI1 LIN7C TBC1D7 MORC4 RRAS2 MAFG ENTPD5 FTH1 ALAD ENO1 UHRF1 TMEM69 GIPC2 ATG12 HAGH MED10 MOB1A NUF2 WIPI2 DYNC1I2 PLEKHF2 JARID2 UBE2L3 HS2ST1 NDUFA5 NFKBIA CREBL2 CHMP7 UBE2B TXN RPL7A COA5 GINS3 RPS6KA5 HINT1 CEP20 USP30 OSTF1 RPS2 EIF4A2 EPM2A ZNF438 MTR CHD4 FXR1 RAD23B SUGT1 CHIC2 BDH1 DDX47 POU2F1 TRA2A AREL1 ARCN1 ILRUN CRAT TMEM11 ATF4 OSGIN1 ORC3 SELENBP1 MKLN1 SSR2 MRPL33 PDCD6 PHC1 MLLT6 POLR2D PKNOX1 TAB2 IPO8 RAE1 ARMC1 KPNA4 CIAPIN1 PSMD12 TXNRD1 ARPP19 CYB5A ARSG

Column: 41598_2021_90212_MOESM4_ESM.xlsx-Reciprocal_blast_hits-merged_Gene_ID
Caption: identified through the BLAST search is shown (for more details see Supplementary Information Tables **S4**)  Supplementary Data 4
Genes (735): OIP5 CCSAP RPL4 PGAP2 SARAF BTN3A3 PAQR4 TMEM156 RBM14 TOPORS ILF2 DOHH PAOX RPRD2 CHCHD5 CNTD1 EIF4E2 HTR2A CIDEC MRPL51 WDR41 IFTAP HADHB RGS19 DCAF7 HADHA MDN1 GDPD5 UNC93B1 KSR2 PIN4 CDCA3 IRF2BP2 BCOR SAP18 COXFA4 ABITRAM AIRE CWC27 TUBGCP5 TBCA TCAF2 CTRL PCGF3 PYURF TBC1D16 CLIC2 CUL9 TAP2 EMC6 LRIF1 ANKRD54 FHAD1 CCNJ DAD1 FOXRED2 RHNO1 NDUFS5 LIX1L YIF1B JKAMP ZDHHC23 TMCO6 RASA1 PARP14 CFAP43 NRIP1 CBLL1 GZMA FBH1 RRM1 TPM1 GPX3 POLD2 GAB3 VWCE PSAP IL15 CHIA METTL25 NAGLU SAXO5 LAMTOR1 H2BC21 WDFY4 ZCCHC4 ARHGEF11 PDLIM1 TRAPPC5 PRKCH MRTO4 MYG1 PFKFB4 PIGN LSM10 ADD3 CCDC180 OTUD5 SPATA20 CYB5R3 BSN SACK1D ADAMDEC1 SELENBP1 PGP PABPN1L ZMYM2 ENG SFXN5 DDI2 SUGT1 TRIM14 KLHL8 CEBPB SIRAL2 ADGB ZFPM1 NUGGC TFB2M SLC71A2 CCL4 OSBPL8 PTPRB SUCLG1 NOP2 PSMD6 HTATIP2 RSF1 PRKAG2 L3MBTL1 SPAST PTCD3 RPS25 TUBGCP3 CCL5 C5AR1 CLTCL1 SIRT6 RPS23 THOP1 INSR AARSD1 CHRNB3 GCNA UBE2M SLC39A11 PARS2 PLEKHM1 SPICE1 SNRPB LETM1 SMTN AKR7A2 SELENOH CPED1 SLC12A7 SRSF7 NUP54 H2AC20 NELFE CD69 KNOP1 VPS13A ZFR TNPO1 PPP1R15B SNRPG MRPS26 RFK SH3KBP1 CCDC86 KLHL13 PYM1 RHCE TCTN3 TMEM161B POLDIP2 FOXRED1 TNS1 HYDIN PCF11 AP2S1 WDR7 PDZK1 MPRIP TMPO TAF11 PDE4DIP MTSS1 ING1 WASHC4 RPL30 MAP1S C8orf82 H3-3A IFNAR2 ZDHHC16 HES5 NUMA1 ANXA4 SIRT5 ZBTB5 BUB1 SPDEF AK4 TMX3 PTPN2 MAP1LC3B CDC25A BORA SCARB2 CD8A RNF38 RPS19BP1 PTPRJ CD200R1L DENND2D FBXL12 ZC3H18 HRH4 GTSF1 RPL37A TGM3 IFT140 RPL21 RAI2 SLAMF1 CCDC183 HTR6 KDM3A NSMCE2 C15orf40 TP53BP1 MRPL38 BTF3 TEN1 KCMF1 MED30 ERAL1 ERCC4 NDUFS2 PABPC4 C12orf57 NPC2 ATP5F1B RBPMS2 SNRNP48 ENTPD6 TARBP2 LAMTOR2 NEB SYNE1 RPL7 MN1 B3GALNT1 DDX11 MRPL23 SMAD6 MTFR1 PLEK2 RNPEPL1 HK2 RPS14 CHORDC1 NANS KIFC1 PARL TRAIP FTSJ3 RBM27 STMN1 BRWD1 RCBTB2 PRR22 TMEM35B TBL1X ANKRD42 GSTA4 KIFAP3 AQP3 TGM2 NIBAN2 FMC1 IL13RA1 MUL1 ARHGAP8 OTUB1 PINX1 PGAP3 SELP TRAPPC2 TLR2 TEX30 MRPL10 MGRN1 AKAP14 GGCX UBE4A TAF6L CR1 SLC35A4 DAPP1 MRPL2 PDZD11 AKR1B1 AKAP9 RPL7L1 NDUFB6 SMPD1 HACE1 LCMT2 ATP5F1A AQP7 TXN TMBIM6 NUP153 DCTN1 KIAA1671 RIPOR2 SP1 SORBS1 NOL9 CALCOCO2 EMB MARCHF1 LCORL MRPL57 COG3 GDF9 ZBTB6 SIMC1 FAM78B MATN2 NOPCHAP1 TBC1D9B TNPO3 CCDC138 HSD17B10 IK SREK1 ARPC1B TRAFD1 CARS2 TPRN DNAH9 RNH1 MID1IP1 FADD TMEM121 NCAPH2 GLMP CWC22 NUDCD3 SLC27A5 OTUD6B ZNF335 WDR73 MAN2B2 CMPK2 C1orf74 CNPY3 C12orf43 VWA8 SPTBN5 GRAMD2B RAB6A SLIRP TSTD3P ALDH3A1 TREM2 PDCD7 MRPL34 TOMM40L C15orf61 ANKRD40 MIDN ANP32B UPF3A ISCA2 XYLT1 IMPG2 IFI6 POLR2J DHX34 CSTB DHPS FASTK DPM3 PARP8 HLF HBE1 IFITM3 TMEM101 DPAGT1 ATG101 EXOC3 MATR3 DNAJB1 DDIT4 SUB1 CARMIL1 CMAS DGCR6L SLC35A5 MTUS1 SLC37A2 WDR54 ACYP1 GREB1L SCO1 BIRC6 ABCF1 EIF5 CNPY2 LENG8 YY1 GATM FAM43A LYSMD2 GPALPP1 SPHK1 ARMC7 KIF2A BDP1 MRPL21 SWI5 SDHB MPI C8orf33 CD300LF DTNBP1 CEP128 ZNFX1 NUDT18 WASHC2A TNS3 MYCL POLR1E C22orf39 R3HDM4 BORCS6 UBAP2 SMUG1 COA6 DUSP15 HNRNPK ATP6V1E1 ENTPD8 TGS1 LRRC47 LAT2 UBAC1 VPS9D1 TSPOAP1 FLNB TAF13 MRPS34 DBR1 MZT1 CREB3 KRI1 CDK5R1 DCBLD2 CRY1 TOR1AIP2 DUSP12 ASAH2 AGTPBP1 NDUFB8 PPP1R10 JARID2 MAPK8IP1 TERB2 TUBA8 SMPD4 NAA16 PALM2AKAP2 MRPL43 OXR1 ECI1 LUC7L2 TAP1 NUDCD1 DIS3 ZNF511 PLAC8 SLC25A21 SLC61A1 TEDC1 LIG1 ABCA3 ASPG YIPF4 TCF3 C3 H3C14 MAGOH AS3MT MEGF11 FAM219A NPAS4 ZFTRAF1 CNPPD1 MIA2 TPGS2 MFF BLOC1S4 MED19 PTPN9 UBXN10 SMPDL3A TERF2IP ADISSP PTGR2 AUH CD22 LSS NHSL2 SELENON FOXS1 SRGN TGM1 TPRKB HMGN5 CXCL8 HEXA SRRD TYK2 BCL2L13 P2RY10 LACC1 RRP8 SLC38A10 RNASEH1 LYRM4 DEF8 ABCE1 CXCR1 CDKN1B STOML2 KIF21B TRAF5 MBD4 GTF3C2 TMEM178A GBA2 OVCA2 BEAN1 ERCC6L2 EXT2 DTX2 RPL36 RAB44 WDR6 BAP1 ATP5PO SMIM19 LARS2 COX10 RPS15A SCARF2 TTC33 TPM2 UBE2N SLC22A2 PSMA3 COA8 MEA1 ARCN1 BAG4 DCTN2 RICTOR CHM UTP4 MOCS3 TMEM245 UBE2F SRP19 FAM174A SP2 POLRMT THBD S100A11 ZCCHC7 CHCHD2 UBAP1 ARK2N CHMP2A SENP1 TMEM254 H2AX NTAQ1 LSM1 ZUP1 KIAA0513 AKAP8 GMPR MYD88 TNK2 NUF2 RAB43 ATP5MG ICE1 CTC1 ELP2 VAMP4 TRMT61B TPGS1 OS9 GTPBP6 AFF2 AMIGO3 SVIL PPT1 CELF5 HDHD2 DDX51 GOLPH3 ARL16 SLA2 ARL6IP1 MRPL53 HASPIN FZD8 DCTN3 HS2ST1 SH2B3 AEN TLCD1 ASB13 CENPL TGFBRAP1 ENOX2 SMO UBA2 RPS3A EIF3K FTH1 PDE7A ICOSLG NUDT19 RAB6B NANP SCYL3 SAMD9L ZC2HC1C RPL17 LRBA CCDC69 KXD1 IFT20 SUOX GNE ATP5PF TMEM203 GPBP1 RAMAC RPAIN SAFB RPL19 ME2 GPR33 BRF2 CUZD1 SHOC1 ABCC6 E4F1 MRPL24 VRK3 TRMT44 DTX3L DNAH1 TEPSIN NDUFS8 GGT5 COX7C PYCR1 MIER3 TLCD5 MICAL3 BRD8 AP3B1 FKRP BOC TNFSF4 PATL1 POLR2G PSD3 PMF1-BGLAP GPAT3 THAP11 ATP8A2 INSIG2 NXT2 TOPBP1 TMEM184A NREP EXOSC5 C6orf52 CPAP PHLDB1 LRCH3 GCSH CRYBG3 TPH1 TMEM150A VSIG1 IFI30 CDK5RAP3 NAA40 SDF2 CHCHD3 ANP32A MRPS5 RIOK2 MRPS17 COPZ1 METTL26 MARCHF2 NODAL RPLP0 SH3TC2 RBM8A CS PI16 FAM50A PPWD1 CLU SURF1 SMTNL2 KEAP1 TMEM186 RAI1 ATP11C APEX1
